Paper: PMC6400235
Source: Rummagene, which extracts columns of genes from supplementary tables. Genes are given as human symbols even where the study used another organism, and not in the table's order.

Column: pky082_supp.docx-3-Unnamed_1
Caption: Observational Studies in Epidemiology (MOOSE) statement (14). We provide a completed MOOSE checklist as **supplementary material**  Click here for additional data file
Genes (6): FCER2, IL10, CD27, IL6, TNFRSF8, CXCL13
